Gene lists read by software from the paper's tables and supplementary files (Rummagene). Names were converted to human gene symbols, whatever the organism studied; row order is not kept.

Genes (89): A1BG AHSG ALB AMY1A ANGPTL1 ANPEP ANXA4 APEH APOA1 APOH ATP5F1A ATP5F1B AZGP1 BCAS1 CAPN1 CFB CST2 CST4 CST5 CSTB CTSG CTSL DPP4 EEF1D EEF1G EML2 ERP29 F2 FBP1 FGA FGB FGG G6PD GAPDH GC GLUD1 GPX3 GSTA2 H1-0 HPRT1 HSP90AA1 HSP90B1 HSPA5 HSPD1 IMPA1 ITIH2 JCHAIN KRT4 LMNA LPO LTF MAPK3 MELTF MIF MPST MSN NME2 NPM1 NUCLEOLIN ORM1 ORM2 P4HB PAM PDIA3 PDIA4 PIGR PLA2G2A PLIN3 PPL PRKCSH PRTN3 PSAP PSMA2 PSMB8 PYGB RNASET2 RPS3 SERPINA1 SERPINA6 SERPINC1 SERPING1 SH3BGRL SOD3 TIMP1 TKT TTR TXNL1 VTN XRCC6
Column: iovs-67-10-8_s003.xlsx-Significant_Proteins-Gene_Symbol

Paper: PMC13446542
